Paper: PMC12602485
Gene lists read by software from the paper's tables and supplementary files (Rummagene). Names were converted to human gene symbols, whatever the organism studied; row order is not kept.

Column: fnmol-18-1661986.nxml-Table_1-Gene
Genes (23): MAPT, SOX2, PSMB4, ENO2, CD44, EMC7, PLP1, SOX3, GFAP, SOX1, NES, TH, NEUROG2, NEUROD1, PTN, DCX, PAX6, POU5F1, POU3F2, TUBB3, ASCL1, SGSM3, S100B

Column: Table_1.xlsx-Table_S1-Ensemble_ID; Table_1.xlsx-Table_S1-Gene_symbol
Genes (98): GRIA1, DCX, POU5F1, ISL1, CLDN11, SOX4, ACHE, SLC32A1, PSD, MAP1B, SLC4A4, MAP2, SOX11, TH, PTPRZ1, NTRK2, CXCR4, PDGFRA, ASCL1, NEFM, NCAM1, PDGFRB, SCN9A, TAGLN, EN2, TAC1, LIN28A, AQP4, PRPH, ABAT, TPH1, CHAT, S100B, LMX1B, NR4A2, SOX1, TUBB3, SLC17A6, HES6, OLIG1, COL1A1, ALDH1L1, ITGA1, ALCAM, SYP, ITGB5, GRINA, THY1, COL6A3, ITGA6, GDAP1L1, ENG, PLP1, PCNA, NEFL, SLC6A1, GAD2, SNAP25, MAP1A, HES3, SALL1, ENO2, MBP, GFAP, SLC17A7, GAD1, NEUROG1, GAL, DCN, SLC1A6, CLDN5, PHOX2B, RBFOX3, POU4F1, CSPG4, SSTR2, SLC1A3, NEUROG2, TRAPPC6B, SPARCL1, SLC1A2, DDC, SOX3, GABBR1, SYN2, HEXB, HES1, STMN1, SLC18A3, NCAM2, SYN1, PBX1, PAX6, MAP1S, SYN3, OLIG3, POU3F2, PIEZO2
